Paper: PMC10723278 (part 2 of 2)
Gene lists read by software from the paper's tables and supplementary files (Rummagene). Names were converted to human gene symbols, whatever the organism studied; row order is not kept.

Column: media-1.xlsx-DEGsDW-AD-PSX-3wkDKO-Unnamed_30
Caption: were much fewer than those observed in K14Cre+Tfap2afl/fl mice (Figures 4A, 4B, and S4A; **Table S1**)  Table S1:RNA-seq data of experimental mouse groups
Genes (58): APOE, ATP1B3, BCAS2, CCDC59, CCDC85B, CCL20, CCT2, CDCA7L, CXCL2, CYCS, DNAJA1, DNTTIP2, DPM1, EPHB6, ESD, FGFBP1, GLUL, GSTM3, HACD3, HMGB1, HSP90AA1, HSP90AB1, IER2, IL33, KLK11, KRT1, LAMB3, MARCKS, MZT2A, NAA25, NCOA7, NFKBIE, NOP58, PA2G4, POLR1F, PPP1R15A, PSMA4, RIC3, RPL34, RPL35, RPLP2, RPS16, RPS18, RPS24, RPS25, S100A4, SNRPE, SOD2, SOX4, SRSF10, SRSF3, SSB, TCP1, UBA52, WTAP, ZC3H12A, ZFP36L1, ZPR1

Column: media-1.xlsx-DEGsDW-AD-PSX-3wkDKO-Unnamed_35
Caption: were much fewer than those observed in K14Cre+Tfap2afl/fl mice (Figures 4A, 4B, and S4A; **Table S1**)  Table S1:RNA-seq data of experimental mouse groups
Genes (1293): A4GALT, AADACL3, AANAT, ABAT, ABCA4, ABCA6, ABCA9, ABCB9, ABCC6, ABCG1, ABHD14B, ABHD3, ABI3BP, ABLIM2, ABLIM3, ABTB2, ACE, ACER1, ACER3, ACHE, ACKR2, ACKR4, ACP7, ACSBG1, ACSM1, ADAD2, ADAM22, ADAMTS10, ADAMTS14, ADAMTS19, ADAMTS20, ADAMTS3, ADAMTS6, ADAMTSL1, ADAMTSL3, ADAP2, ADARB1, ADARB2, ADCY6, ADCY7, ADD2, ADD3, ADGRA2, ADGRA3, ADGRB2, ADGRE1, ADGRF5, ADGRG2, ADGRG3, ADGRL3, ADGRV1, ADH1A, ADORA3, ADRA1A, ADRB1, ADRB3, AFF1, AFF3, AGFG2, AGO4, AGPAT4, AGPAT5, AHRR, AIF1L, AK8, AKAP6, ALAD, ALCAM, ALOX12, ALOX5, ALOX5AP, ALOXE3, ALX4, ANGPT4, ANK2, ANKDD1A, ANKFN1, ANKRD23, ANKRD29, ANKRD35, ANKRD44, ANO10, ANO8, ANP32A, ANXA8, ANXA9, AP3M2, APBA1, APPL2, AQP5, AR, ARAP3, ARG1, ARG2, ARHGAP18, ARHGAP23, ARHGAP24, ARHGAP29, ARHGAP40, ARHGAP42, ARHGAP6, ARHGEF10, ARHGEF26, ARHGEF28, ARHGEF37, ARL13B, ARL3, ARL4C, ARL4D, ARMC2, ARMCX2, ARNT2, ARR3, ARRB1, ARSA, ARSI, ARVCF, ASAP2, ASAP3, ASB13, ASRGL1, ATAT1, ATG9B, ATOH8, ATP10B, ATP13A2, ATP1B2, ATP2A3, ATP5ME, ATP6V0E2, ATP8B2, ATP8B4, ATRNL1, AVIL, AVPI1, AZIN2, B3GNT6, B3GNT9, B4GALNT2, BACH2, BAIAP2, BAIAP2L2, BBOX1, BCAR3, BCL2, BCL2L14, BCL6, BCO1, BFSP2, BICD1, BICDL2, BLVRB, BMP3, BMP4, BMP6, BMPR1B, BNC2, BRSK1, BSDC1, BSN, BTC, BTK, C1QTNF1, C1QTNF6, C2, C2CD2, CACNA1D, CACNA1E, CACNB1, CACNB2, CADM3, CALCB, CALCOCO1, CALHM4, CALML4, CAMK1, CAMKK1, CAMSAP3, CAPN3, CAPN9, CARD11, CARD14, CARMIL3, CAT, CBS, CBX2, CBX4, CBX7, CCDC27, CCDC40, CCDC60, CCDC63, CCDC92B, CCER2, CCND2, CCSER1, CD2, CD207, CD22, CD244, CD247, CD27, CD3D, CD3E, CD3G, CD7, CD74, CD82, CD84, CD96, CDH17, CDH4, CDK14, CDKL5, CDKN2B, CDON, CDR2, CDR2L, CDSN, CELF2, CELF3, CELSR3, CERCAM, CFAP157, CFAP263, CFAP57, CFAP70, CGN, CHD5, CHGA, CHRM5, CHRNB1, CHRNB4, CHST10, CHST15, CHST3, CIART, CIB2, CILP2, CISH, CITED2, CITED4, CLASP2, CLDN23, CLDN3, CLDN4, CLIC3, CLMN, CMKLR1, CMTM8, CMYA5, CNN3, CNR2, CNST, CNTN1, COBL, COL14A1, COL15A1, COL19A1, COL1A1, COL1A2, COL20A1, COL27A1, COL3A1, COL4A1, COL4A2, COL4A5, COL4A6, COL5A1, COL6A3, COL9A3, COLGALT2, CORO6, COX19, CPA4, CPED1, CPLX2, CPM, CPNE5, CPS1, CPT1C, CPXM1, CPXM2, CRB2, CRCT1, CREB5, CRISPLD1, CRLF1, CRNN, CRYAA, CRYBG3, CRYL1, CRYM, CSAD, CSDC2, CSNK2A2, CSRNP1, CSRNP2, CST7, CTLA4, CTNND2, CTTNBP2, CUEDC1, CUL9, CX3CR1, CXXC5, CYFIP2, CYP1A1, CYP27B1, CYP2W1, CYP46A1, CYP4B1, CYS1, DAB1, DACH1, DAGLB, DAP, DAPL1, DBN1, DCST2, DDR2, DGCR6, DGKG, DGKI, DIP2C, DISP1, DKKL1, DLC1, DLG2, DLG4, DLX2, DLX3, DLX4, DMKN, DMPK, DNAAF1, DNAH11, DNAH2, DNAJC6, DNASE1L2, DNASE1L3, DNHD1, DOCK8, DOK3, DPEP2, DPEP3, DPM3, DPYSL3, DRC1, DSCAM, DSCAML1, DUSP1, DUSP18, DUSP5, DUSP8, DYNLT2B, DZIP1, EBF1, ECHDC3, ECM1, EDA, EDAR, EDN2, EEF1AKMT3, EEF2K, EFNA3, EFNA4, EGFL6, EHBP1, EIF4EBP3, ELL3, ELMOD1, ELOVL6, EMB, EML1, EML6, ENGASE, ENTREP1, EPB41L4B, EPHB1, EPHB3, EPHX1, EPS8L1, EPS8L2, EPSTI1, EREG, ERV3-1, ESR2, ESYT3, EVA1B, EXTL1, F2R, F3, F5, FADS2, FADS3, FADS6, FAM110A, FAM110B, FAM117A, FAM131A, FAM163B, FAM171B, FAM174B, FAM220A, FAM221A, FAM234A, FAM234B, FAM241B, FAM25C, FAP, FBLN2, FBN1, FBP1, FBXL12, FBXO32, FCER1G, FCGRT, FCHO1, FCHSD2, FCSK, FERMT2, FERMT3, FFAR2, FGD3, FGF11, FGF13, FGF18, FGF22, FGF5, FGFR2, FHIT, FHOD3, FLG2, FLRT1, FLVCR1, FLVCR2, FMO2, FN3KRP, FNBP1, FNDC1, FNDC4, FNDC9, FOXC2, FOXE1, FOXO1, FOXO6, FOXRED2, FRAT2, FREM2, FRMD4A, FRMPD1, FSTL1, FSTL3, FUT1, FUT2, FUT8, FXYD5, FZD3, GAB1, GAB2, GABBR1, GABRP, GADD45B, GADL1, GAL3ST1, GARNL3, GAS6, GBA2, GBX1, GCNT2, GCSAM, GDF10, GDNF, GDPD3, GEM, GGN, GGT1, GHR, GIPC2, GJA4, GJB4, GJC2, GLB1, GLDC, GLI1, GLT8D2, GNAT1, GNE, GNG13, GNG2, GNG7, GNMT, GPHA2, GPR146, GPR157, GPRC5D, GPRIN2, GPSM1, GPT, GRAMD1B, GRAMD1C, GRAMD2B, GRAMD4, GRB14, GREM1, GRIN2D, GRIN3A, GRK3, GRM4, GRTP1, GSN, GSTA2, GUK1, HAL, HAP1, HAVCR2, HCN2, HDAC11, HDAC5, HDGFL3, HECTD2, HEG1, HEPACAM2, HEPH, HEPHL1, HEY1, HEYL, HHEX, HHIP, HIC2, HID1, HIPK2, HLF, HLX, HMOX1, HOMER2, HOXA2, HOXA3, HOXA4, HOXA5, HOXA6, HOXA7, HOXA9, HOXC13, HPGDS, HS3ST6, HSBP1L1, HSD11B2, HSD17B13, HSD17B14, HSDL1, HSF2, HSPA12A, HSPA2, HSPB1, HSPB8, HYAL4, HYI, ID3, ID4, IFFO1, IFT25, IGF2BP3, IGFBP5, IKZF1, IKZF2, IL15, IL17RD, IL18R1, IL20RB, IL2RB, IL34, IL38, IL6R, INAFM1, INPP4A, INPP5A, INPP5J, INTS6L, IPMK, IQGAP2, IQSEC2, IRAG2, IRF7, IRS1, ISM1, ITGB1BP1, ITGB7, ITIH5, ITK, ITLN1, ITM2B, ITPKB, ITPR3, KANK1, KAZALD1, KCNAB3, KCND3, KCNG1, KCNG3, KCNG4, KCNH2, KCNJ16, KCNMA1, KCNN3, KCNS1, KCNU1, KCTD12, KCTD4, KDM1B, KEL, KIF13A, KIF21A, KIFC3, KIR3DL1, KIR3DL2, KLF2, KLHDC1, KLHL35, KLK12, KLK5, KLK7, KLK8, KLRD1, KLRK1, KPRP, KREMEN2, KRT10, KRT12, KRT23, KRT24, KRT25, KRT26, KRT27, KRT28, KRT32, KRT33A, KRT35, KRT4, KRT7, KRT71, KRT73, KRT74, KRT75, KRT77, KRT78, KRT80, KRT81, KRT83, KRT86, KRTAP3-2, KYAT3, KYNU, LAMA1, LAMA2, LAMB1, LAMC3, LAPTM4B, LARS2, LATS2, LCA5, LCE1B, LCE1C, LCE1D, LCE1E, LCE1F, LCE6A, LCK, LDAH, LDLRAD3, LEFTY1, LGALS12, LGALS3BP, LGR5, LHFPL1, LIMCH1, LMO2, LMO4, LMOD2, LMTK1, LMTK3, LNX1, LONRF3, LPAR2, LPAR3, LRATD1, LRFN1, LRP4, LRRC3, LRRC31, LRRC7, LRRN1, LRRN2, LSR, LTBP1, LTC4S, LY9, LYG2, LYPD5, LYPD6, LYSMD1, MAD2L2, MAFK, MAMLD1, MAMSTR, MAN1C1, MANEAL, MANSC1, MAP3K8, MAP3K9, MAP4K2, MAP9, MAPK15, MAPK8IP1, MARK1, MARVELD2, MASP2, MATK, MBOAT2, MCU, MDGA1, ME3, MESP2, MFAP2, MFSD12, MGAT5B, MICAL2, MICU1, MINDY3, MLYCD, MMP9, MN1, MNMIP1, MOB3B, MPEG1, MPP2, MRGPRF, MSI1, MSX1, MSX2, MTSS2, MTURN, MXRA8, MYCL, MYH14, MYL9, MYLK, MYOM1, MYZAP, N4BP3, NAALAD2, NAALADL2, NAGA, NATD1, NBL1, NCALD, NCKAP5, NECTIN2, NECTIN3, NEDD4L, NEO1, NEU3, NEURL3, NEXN, NFE2, NGF, NHS, NID2, NIM1K, NKAIN3, NKD2, NKG7, NLRP10, NMNAT2, NOL4L, NOS1AP, NPAS2, NPNT, NPR3, NPTX1, NR2F2, NR3C2, NR4A3, NR6A1, NRCAM, NRDC, NREP, NRG2, NSMAF, NT5C2, NTF3, NTN1, NTRK2, NTRK3, NUAK1, NXPH3, NYAP1, OAS2, OBSCN, OCLN, OGFRL1, OLFML2B, OPHN1, OPLAH, OPTC, ORAI1, ORAI3, ORMDL3, OSBP2, OSGIN2, OTOP2, OTOP3, OTUD1, OVOL2, P2RX2, P2RY10, P2RY4, P3H3, PADI3, PAK3, PALM, PAPLN, PAPPA, PAPPA2, PAQR3, PAQR5, PAQR7, PAQR8, PARD3B, PARP10, PBX4, PCBP4, PCDH1, PCDH19, PCDH20, PCED1B, PCSK6, PCYT1A, PDE1B, PDGFB, PDLIM2, PDLIM4, PDZD2, PDZD7, PDZRN3, PEG3, PELI2, PENK, PERM1, PEX13, PFKFB2, PFN2, PGAP4, PHACTR1, PHACTR2, PHF24, PHKA1, PHLDB1, PHOSPHO1, PID1, PIGR, PIK3C2G, PIK3CD, PIM3, PIP4K2A, PIP5K1A, PKD1L2, PKD1L3, PKHD1L1, PKIA, PKIB, PLA2G2C, PLA2G2F, PLA2G3, PLAAT3, PLAGL1, PLB1, PLCL1, PLCL2, PLCXD1, PLCXD2, PLEKHA4, PLEKHA5, PLEKHG3, PLEKHG5, PLEKHN1, PLPP1, PLS1, PLSCR4, PLXDC1, PM20D1, PMEL, PMP22, PNKD, PNMA2, PNPLA2, PNPLA3, PODN, PODXL2, POF1B, POLB, POLG2, POU6F1, PPARA, PPFIA4, PPFIBP2, PPM1H, PPP1R13B, PPP1R14A, PPP2R2C, PRF1, PRKCB, PRKCG, PRKN, PRLR, PROB1, PRODH, PROX2, PRR36, PRR9, PRSS23, PRSS35, PRSS36, PRSS48, PRSS53, PRSS8, PRXL2B, PSAPL1, PSORS1C2, PTGDS, PTGER4, PTGR1, PTPN13, PTPN21, PTPN5, PTPN6, PTPRC, PTPRM, PTPRN2, PTPRO, PXMP4, PXYLP1, PYGO1, RAB11FIP1, RAB11FIP4, RAB27A, RAB3B, RAB40B, RAMP3, RANBP10, RAP1GAP2, RAPGEF2, RAPGEF4, RARA, RARB, RARRES1, RASA3, RASD1, RASGRF1, RASGRP4, RASIP1, RASL10A, RASSF4, RASSF5, RCN3, RCSD1, RDH16, REC8, REPIN1, RFFL, RFX2, RGCC, RGL1, RGL3, RGMB, RGS1, RGS18, RGS2, RGS6, RGS9, RGS9BP, RHBDL1, RHOD, RHOF, RHOH, RHOJ, RHOU, RIIAD1, RIMS1, RIPOR2, RIPOR3, RNF157, RNF208, RNF222, RNF223, RNF225, RNF39, ROR1, ROR2, RPS6KA6, RRAGD, RSPO3, RTN2, RTN4R, RTN4RL1, RUNX3, S100A3, SAG, SAMD14, SAMD5, SARM1, SATB1, SBSN, SCARA3, SCD, SCGB1A1, SCGB3A2, SCML2, SCN2B, SCN3A, SCN5A, SCN8A, SCNN1B, SCUBE1, SCUBE2, SCUBE3, SEBOX, SEC14L1, SEC14L4, SEC31B, SELENOP, SEMA3A, SEMA3B, SEMA3D, SEMA3F, SEMA7A, SERPINA5, SERPINB13, SFRP1, SFXN3, SGSM2, SH3D19, SH3RF3, SHANK2, SHE, SHH, SHISA7, SHPK, SIDT1, SIGIRR, SIGLEC5, SIK1, SIK3, SKAP1, SLC10A1, SLC12A2, SLC12A5, SLC14A1, SLC15A1, SLC16A10, SLC16A7, SLC17A9, SLC19A2, SLC22A4, SLC23A1, SLC24A3, SLC25A23, SLC25A43, SLC27A2, SLC2A12, SLC2A5, SLC30A2, SLC35E4, SLC35G1, SLC37A1, SLC38A3, SLC43A1, SLC44A4, SLC45A3, SLC45A4, SLC46A1, SLC46A2, SLC4A1, SLC4A8, SLC4A9, SLC6A19, SLC6A2, SLC6A4, SLC71A2, SLC7A6, SLC9A2, SLC9A3, SLC9A5, SLC9A7, SLCO2A1, SLCO2B1, SLCO4A1, SLIT3, SMARCD3, SMIM1, SMIM24, SMPD3, SNED1, SNRNP25, SNTA1, SNTB1, SNX21, SOD3, SORBS1, SORBS2, SORBS3, SORL1, SOWAHA, SPAG1, SPHK1, SPHKAP, SPNS2, SPON1, SPON2, SPRED3, SPRY1, SPRY4, SPTLC3, SPX, SRCIN1, SRGAP2, SRPK1, ST8SIA1, ST8SIA4, STARD9, STIM1, STK10, STK32C, STON1, STXBP1, STXBP5L, SULF1, SUMF2, SUOX, SUSD2, SV2A, SYBU, SYN3, SYNE1, SYNGR1, SYNM, SYT1, SYTL2, SYTL3, TAMALIN, TBC1D1, TBC1D16, TBC1D24, TBC1D30, TBC1D4, TBC1D9, TBX1, TCEA3, TCF7L1, TCHH, TEAD1, TENT5B, TESC, TESPA1, TET1, TEX264, TFCP2, TFCP2L1, TFR2, TGFB3, TGFBR3, TGM6, TGM7, THAP3, THBS1, THBS3, THEMIS, THRA, THRB, THSD4, TIFAB, TIPE3, TJAP1, TLCD3B, TLCD4, TM6SF1, TMC3, TMC7, TMCC2, TMEM107, TMEM120B, TMEM132B, TMEM170B, TMEM229A, TMEM26, TMEM35A, TMEM38A, TMIE, TMOD4, TMPRSS11F, TNFRSF11A, TNFRSF13B, TNFRSF21, TNFRSF25, TNFSF18, TNFSF4, TNIK, TNNT2, TNXB, TOB1, TOM1, TPBGL, TPM1, TPPP, TPRN, TRABD2B, TRAF5, TRAT1, TRIM2, TRIM47, TRIM5, TRIM66, TRIM7, TRIM72, TRNP1, TRPC4, TRPM1, TSC22D2, TSC22D4, TSPAN2, TSPAN32, TSPAN8, TSPEAR, TSPYL4, TSTD1, TTC21A, TTC28, TTC39B, TTC39C, TTC9, TTYH1, TUBAL3, TUBB2B, TUFT1, TUT4, UBXN10, UFSP1, UNC13A, UNC13D, UNC5B, UNC79, UPK3B, USP18, USP2, USP54, UST, UTRN, VASH1, VASN, VCAN, VGLL3, VIPR1, VSIG10L, VWF, WDFY2, WDR45, WFDC5, WIPF3, WNK2, WNK4, WNT16, WNT6, WNT7B, WWC2, WWTR1, XKR4, XKRX, XPNPEP1, XPNPEP2, XRRA1, YOD1, YPEL2, ZBED3, ZBTB12, ZBTB4, ZDHHC14, ZFP57, ZFR2, ZFYVE28, ZMAT4, ZSWIM6, ZSWIM7

Column: media-1.xlsx-DEGSDW-E10_AP2dep_DKOADPSX-Unnamed_7
Caption: were much fewer than those observed in K14Cre+Tfap2afl/fl mice (Figures 4A, 4B, and S4A; **Table S1**)  Table S1:RNA-seq data of experimental mouse groups
Genes (21): ABCA5, ADRB2, AHNAK2, BGN, CIRBP, DST, EGR1, EMP1, ERRFI1, FHL1, FOSB, FOSL1, IGFBP3, LMO7, NR4A1, PHYHIP, PIM1, SCEL, SERPINB2, WEE1, ZFP36L2

Column: media-1.xlsx-DEGSDW-E10_AP2dep_DKOADPSX-Unnamed_13
Caption: were much fewer than those observed in K14Cre+Tfap2afl/fl mice (Figures 4A, 4B, and S4A; **Table S1**)  Table S1:RNA-seq data of experimental mouse groups
Genes (32): ARL4A, ARRDC3, BTG1, CCN1, CD55, EFEMP1, ETS2, F2RL1, FKBP5, GATA3, GDPD2, HIVEP2, ITPKC, KRT31, MFSD2A, MT4, NR1D1, PDCD4, PHF20, PRNP, RORA, SDC4, SERPINA12, SERPINB7, STXBP6, TAF7, TNFAIP3, TPPP3, TSC22D3, TXNIP, VAMP2, ZBTB10

Column: media-1.xlsx-DEGSDW-E10_AP2dep_DKOADPSX-Unnamed_18
Caption: were much fewer than those observed in K14Cre+Tfap2afl/fl mice (Figures 4A, 4B, and S4A; **Table S1**)  Table S1:RNA-seq data of experimental mouse groups
Genes (16): ART4, GABRP, GJB2, GJB6, HR, IRX2, IRX4, KRT5, LMX1B, LYPD3, SOSTDC1, SYTL1, TGM1, TNS4, VGLL3, WNT10A

Column: media-1.xlsx-DEGSDW-E10_AP2dep_DKOADPSX-Unnamed_24
Caption: were much fewer than those observed in K14Cre+Tfap2afl/fl mice (Figures 4A, 4B, and S4A; **Table S1**)  Table S1:RNA-seq data of experimental mouse groups
Genes (25): ACSM4, ALDH3B2, ASPRV1, BNC1, CDKN2B, DKK4, EXPH5, GJB3, GLYATL3, GPX6, INSYN2B, IRX5, KREMEN2, OVOL1, PADI3, PCP4L1, PPL, PTHLH, RHOV, RXFP1, SH2D4A, UPK1B, WNT10B, WNT3, WNT9B

Column: media-1.xlsx-DEGSDW-E10_AP2dep_DKOADPSX-Unnamed_29
Caption: were much fewer than those observed in K14Cre+Tfap2afl/fl mice (Figures 4A, 4B, and S4A; **Table S1**)  Table S1:RNA-seq data of experimental mouse groups
Genes (1729): A2M, A2ML1, A4GALT, AADACL2, ABCA2, ABCA4, ABI3BP, ABLIM1, ABLIM3, ABTB1, ACADVL, ACAN, ACKR3, ACSL3, ACSS1, ACTA2, ACTB, ACTG1, ACTN1, ADA, ADAM15, ADAM33, ADAMTS1, ADAMTS14, ADAMTS17, ADAMTS2, ADAMTS20, ADAMTS9, ADAMTSL2, ADAMTSL3, ADAMTSL4, ADAMTSL5, ADCY4, ADCY5, ADCYAP1R1, ADD3, ADGRB2, ADGRF4, ADIRF, ADM, ADRA1B, ADRA2A, AEBP1, AFAP1L1, AFAP1L2, AFMID, AGAP2, AGK, AGR2, AGTR2, AHR, AJAP1, AKAP17A, AKAP7, AKT1, AKT2, AKTIP, ALDH1L2, ALDH3A2, ALG13, ALK, ALKAL2, ALKBH3, ALS2CL, ALX4, AMOT, AMPD2, AMY2B, ANG, ANGPTL1, ANGPTL6, ANK2, ANK3, ANKLE2, ANKRD28, ANKRD33B, ANKRD35, ANKRD37, ANKRD49, ANKRD63, ANO1, ANO9, ANOS1, ANPEP, ANXA1, ANXA2, ANXA3, ANXA6, ANXA8, ANXA8L1, AOC1, AOC3, AP1G2, AP3B2, AP5Z1, APBB1, APBB1IP, APBB2, APCDD1, APOBEC3D, APOD, APOL1, APPL2, AQP3, ARAP3, AREG, AREL1, ARHGAP24, ARHGAP27, ARHGAP29, ARHGAP31, ARHGAP40, ARHGEF1, ARHGEF19, ARHGEF25, ARHGEF37, ARHGEF4, ARHGEF5, ARMC9, ARMCX2, ARMCX3, ARMCX4, ARMCX6, ARRDC2, ARSA, ARSI, ARSJ, ASCL2, ASNS, ASPN, ASS1, ASTE1, ATF3, ATF6B, ATG16L2, ATG4B, ATP13A4, ATP1A2, ATP1A4, ATP5F1A, ATP6AP2, ATP6V1B1, ATP8B1, ATP8B2, ATP8B3, ATP8B4, ATPAF1, ATRX, AXIN2, AZGP1, B2M, B3GALT5, B3GNT3, B3GNT9, BAG5, BATF, BAX, BAZ2B, BBS9, BBX, BCAR1, BCAR3, BCHE, BCL2L1, BCL3, BCLAF1, BDKRB2, BEAN1, BEGAIN, BHLHE40, BICDL2, BLACAT1, BLOC1S2, BLTP1, BMAL1, BMP4, BNC2, BNIP2, BNIP3L, BNIPL, BOK, BPTF, BRINP2, BRSK1, BRSK2, BTBD3, BTD, BTF3, BTG2, BTN3A1, BZW2, C1S, C2CD4D, C4B, C7, CA12, CA2, CA7, CAB39, CACNA1A, CACNA1C, CACNA1G, CACNB4, CACNG7, CALB2, CALCOCO1, CALD1, CALM1, CAMK1D, CAMK2N1, CAPN1, CAPN12, CAPN2, CAPRIN2, CAPS, CARD9, CARMIL1, CASP4, CASR, CAST, CASTOR1, CAV1, CAV2, CAVIN1, CAVIN2, CBLB, CBR3, CCDC125, CCDC18, CCDC69, CCDC82, CCDC91, CCN1, CCN2, CCNB3, CCNT2, CD109, CD164, CD34, CD44, CD46, CD47, CD74, CD82, CD9, CDC42EP2, CDCA5, CDCP1, CDH13, CDH18, CDK10, CDK2AP1, CDKN1A, CDON, CDPF1, CDX2, CDYL, CEBPD, CELF6, CELSR1, CEMIP, CEMIP2, CENPE, CEP128, CEP152, CEP70, CEP78, CEP85L, CGA, CGB5, CGB7, CH25H, CHD1, CHD1L, CHD4, CHD8, CHERP, CHI3L1, CHKA, CHKB, CHM, CHN1, CHN2, CHST1, CHST15, CHST2, CHSY3, CIAO2B, CILP2, CIMAP1B, CKAP5, CLCN5, CLDN15, CLIC3, CLIP1, CLMP, CLN5, CLPB, CLU, CMIP, CMKLR1, CMYA5, CNMD, CNN1, CNN2, CNRIP1, CNTNAP3, CNTNAP3B, CNTNAP3C, COBL, COBLL1, COL11A1, COL11A2, COL12A1, COL13A1, COL14A1, COL15A1, COL16A1, COL17A1, COL1A1, COL1A2, COL21A1, COL22A1, COL23A1, COL27A1, COL4A5, COL5A1, COL5A2, COL5A3, COL6A1, COL6A2, COL6A3, COL6A6, COL7A1, COL8A1, COL9A1, COL9A2, COL9A3, COLEC12, COMP, COPA, CORO1B, COX6B2, COXFA4L2, CPAMD8, CPEB4, CPED1, CPLANE1, CPLX1, CPM, CPT1B, CPXM2, CPZ, CREG2, CRLF1, CRLS1, CRMP1, CRYBG2, CSAD, CSF1, CSF1R, CSGALNACT1, CSMD1, CSNK1A1, CSNK2A1, CTBS, CTCFL, CTHRC1, CTIF, CTNNA1, CTNNB1, CTNND1, CTSK, CTSV, CTU2, CUL5, CUX1, CXCL2, CYP3A5, CYP3A7, CYP46A1, CYRIA, CYTH1, DAAM1, DAB1, DACT1, DAPP1, DAZAP1, DCAF13, DCHS2, DCLK1, DDAH2, DDOST, DDX3X, DDX42, DEGS1, DEGS2, DENND4C, DENND5A, DEPDC5, DEPP1, DES, DGKA, DHX58, DICER1, DIO3, DIPK2A, DKK1, DKK2, DKK3, DLG1, DLG5, DLK1, DLL1, DLX2, DLX5, DMKN, DNAJC1, DNAJC15, DNASE1L1, DNM1, DNPEP, DOCK10, DOCK3, DPH1, DPM1, DPP7, DPP8, DPT, DSC1, DSC3, DSEL, DSG1, DSG3, DSN1, DTWD1, DTX2, DUOX1, DUOXA1, DUSP1, DUSP2, DUSP5, DUSP8, DYRK1A, DYSF, EAF2, ECE1, ECHDC3, ECRG4, EDN1, EDNRB, EGF, EGFL6, EGFR, EGR2, EHBP1L1, EHD2, EIF1, EIF2AK3, EIF2B5, EIF3E, ELMO1, ELMOD1, ELN, EMILIN2, EML2, EML3, EMP2, EMP3, ENDOD1, ENDOU, ENG, ENPP1, ENPP2, ENTPD1, ENTPD3, ENTPD4, EPAS1, EPB41L2, EPB41L4A, EPGN, EPS8, EPS8L2, ERG, ESM1, ESYT2, EVPL, EXOC5, EYA2, F13A1, F2RL2, F3, FAIM2, FAM107B, FAM110C, FAM111B, FAM114A1, FAM120AOS, FAM156A, FAM156B, FAM163A, FAM163B, FAM193B, FAM20A, FAM43A, FAM43B, FAP, FARP2, FBLN5, FBN1, FBXO2, FCGRT, FEZ1, FGD5, FGF7, FGFBP1, FGFR1, FGFR1OP2, FGFR2, FGFR3, FHOD3, FIBCD1, FIBIN, FILIP1, FILIP1L, FLCN, FLNB, FMNL3, FMOD, FMR1, FN1, FNDC1, FNDC4, FOS, FOSL2, FOXF2, FOXO3, FREM1, FRMD4A, FRMPD3, FSD1L, FSIP2, FST, FSTL4, FTH1, FUS, FUT3, FUT4, FUT8, FXYD3, FZD6, GABBR1, GABRA2, GADD45A, GADD45B, GADD45G, GAL3ST4, GALNT5, GALNT6, GALNT7, GALNT8, GALT, GATAD2A, GBGT1, GBP1, GBP2, GBP3, GCFC2, GCSAM, GDF10, GDF7, GDI1, GEM, GFRA2, GGT5, GGTA1, GHR, GJA5, GJB5, GLG1, GLIPR1, GLT8D2, GNA15, GNAO1, GNAS, GNG2, GNG4, GOLGA4, GOLGB1, GORAB, GOSR1, GPC1, GPC3, GPC5, GPM6B, GPNMB, GPR107, GPR143, GPR153, GPR155, GPR78, GPR87, GPT, GRAMD2A, GREM1, GRHL1, GRID2IP, GRIK1, GRIN2C, GRIP1, GRIPAP1, GRPR, GRSF1, GRWD1, GSDMD, GSN, GSTK1, GTF2E1, GTPBP10, GUCA1A, GULP1, HAGHL, HAND1, HAPLN1, HAPLN3, HCFC1R1, HDAC11, HDAC8, HDLBP, HEATR4, HECW2, HEG1, HERC2, HERPUD1, HES1, HES2, HEY1, HGFAC, HHIP, HIC1, HIF1A, HIF3A, HIKESHI, HIPK1, HMGN2, HMOX1, HNRNPA2B1, HNRNPH3, HOXA10, HOXA11, HOXA9, HOXB3, HSBP1L1, HSD3B7, HSPA12B, HSPB7, HSPG2, IBTK, IER2, IER3, IFFO1, IFI16, IFI27L1, IFI44, IGF1, IGF2, IGFBP7, IGFBPL1, IGSF5, IKBIP, IKBKB, IL11, IL16, IL1R1, IL22RA1, IL6R, IL6ST, IMPDH1, INHBA, INHBB, INKA2, INO80E, INTS11, INTS6, IQCJ, IQGAP1, IQSEC1, IRAK2, IRF3, IRF4, IRX1, IRX6, ISLR, ISLR2, ISM1, ITGA10, ITGA11, ITGA2B, ITGA6, ITGB4, ITGB6, ITGBL1, ITPR3, ITSN2, IVL, JAG2, JCAD, JMJD6, JMJD8, JOSD2, JPH3, JPH4, JUNB, KALRN, KANK4, KAZN, KCNA1, KCNA5, KCNH5, KCNJ12, KCNJ15, KCNJ2, KCNK15, KCNK6, KCNMA1, KCNN3, KCNN4, KCNQ5, KCP, KCTD1, KCTD15, KCTD8, KDR, KIAA0040, KIAA0930, KIAA2013, KIDINS220, KIF14, KIF1A, KIF5C, KIFC2, KLF2, KLF4, KLF6, KLF8, KLF9, KLHL29, KLHL4, KLK3, KLRG2, KRT1, KRT13, KRT14, KRT16, KRT17, KRT18, KRT19, KRT23, KRT24, KRT6A, KRT6B, KRT6C, KRT7, KRT78, KRT8, KRTDAP, KSR1, KTN1, L3MBTL1, LACC1, LAMA3, LAMA4, LAMB3, LAMC1, LAMC2, LAMP2, LAPTM5, LARGE2, LARP6, LARP7, LBR, LCMT1, LDAF1, LDB2, LDHD, LGALS1, LGALS3, LGALS9, LGI1, LGR6, LHFPL2, LHFPL6, LHX8, LIMA1, LIMCH1, LIMK2, LIMS2, LIN37, LIX1L, LMBR1L, LMF2, LMNA, LMNTD2, LNPK, LONP1, LONRF2, LPAR5, LPAR6, LPCAT2, LPIN3, LRATD1, LRBA, LRCH2, LRRC15, LRRC32, LRRC4B, LRRC4C, LSP1, LTB4R, LTBP1, LTBP2, LTBP3, LTBP4, LTBR, LTN1, LUC7L, LURAP1, LURAP1L, LYPD5, LYRM2, MAB21L1, MAB21L3, MACF1, MACROD2, MAFF, MAGEB17, MAL, MAMDC2, MAMLD1, MAN1A1, MAN2C1, MAP3K13, MAP3K14, MAP3K5, MAP3K6, MAP3K8, MAPK10, MAPK11, MAPK13, MARCHF4, MARS1, MATN1, MATN2, MATN3, MATN4, MBNL1, MBNL3, MBOAT2, MC1R, MCL1, MCTP2, MCU, MDGA1, MED23, MED29, MEDAG, MEF2A, MELTF, MEOX2, MERTK, MET, METTL26, MFAP4, MFAP5, MFF, MFSD12, MGAM, MGARP, MGAT4B, MGP, MIB2, MICAL1, MICALL2, MID1, MINK1, MITD1, MKNK1, MLH1, MLPH, MME, MMP13, MMP17, MMP23B, MMP25, MMP28, MMP9, MNMIP1, MOB3C, MOB4, MOGS, MORC4, MORF4L2, MORN3, MPC2, MPPED1, MPZL2, MR1, MROH1, MROH6, MRPL10, MRPL16, MRPL55, MSL2, MSL3, MSLN, MST1, MSX1, MT1F, MT2A, MTCL1, MTERF3, MTFR1L, MTIF2, MTM1, MTMR11, MTMR2, MTPN, MTUS2, MUC1, MUC15, MUC16, MUC22, MUC3A, MUC4, MVP, MXRA5, MXRA8, MYBPH, MYC, MYH14, MYL12A, MYL3, MYL6, MYLK, MYO15A, MYO15B, MYO1C, MYO6, MYOF, MYSM1, N4BP2L1, N4BP2L2, NAALADL2, NABP1, NAGK, NAP1L3, NAPRT, NAV1, NAV2, NBEAL2, NBPF12, NBPF14, NCAM1, NCOA1, NCOA4, NCOA7, NDUFAF3, NDUFAF7, NEB, NECTIN4, NEDD9, NEGR1, NEIL1, NEK11, NEURL1, NEURL4, NFATC1, NFATC2, NFE2L1, NFIC, NFIX, NFKB2, NGF, NGFR, NIFK, NKAIN4, NKD1, NKIRAS2, NKX3-1, NLGN4X, NNT, NOD1, NOD2, NOP53, NOXA1, NPAS2, NPDC1, NPIPA1, NPIPA3, NPIPA7, NPIPB5, NPNT, NPR3, NR1H2, NR3C2, NR4A2, NR5A2, NRBP2, NRK, NRP2, NRXN2, NSRP1, NTF4, NTM, NTN5, NUMA1, NUMB, NUP54, NUP88, NUPR1, OCA2, OCIAD1, OCLN, OFD1, OGFRL1, OGG1, OGN, OGT, OLFML1, OLFML2A, OLFML2B, OR7C1, ORC4, OS9, OSBPL10, OSBPL5, OSBPL9, OSMR, OTULINL, OXER1, P2RX2, P2RY2, P2RY6, P3H2, PABPC1, PABPC4L, PABPC5, PABPN1, PACSIN3, PAG1, PANK2, PAOX, PAPPA, PAPPA2, PAQR5, PAQR8, PARN, PARP14, PARP6, PARVG, PATJ, PAWR, PAX3, PCBP3, PCDH1, PCDH20, PCDH9, PCDHA6, PCDHAC2, PCP4, PCSK5, PDCD2, PDE10A, PDE1B, PDE2A, PDE4B, PDE4D, PDE4DIP, PDGFA, PDGFC, PDGFRL, PDLIM2, PDLIM3, PDLIM4, PDLIM7, PDZD2, PDZD4, PDZD8, PDZK1, PDZRN3, PEAR1, PER1, PES1, PGGHG, PGM5, PGS1, PHACTR1, PHACTR3, PHEX, PHF1, PHLDA1, PHLDA2, PHLDB2, PHLDB3, PI15, PIANP, PIEZO1, PIEZO2, PIGN, PIGO, PIK3C2G, PIK3R1, PIK3R4, PIP4P2, PIP5K1B, PIP5KL1, PITPNM1, PITPNM2, PITPNM3, PIWIL4, PKIB, PKP3, PLA2G4F, PLA2G6, PLA2R1, PLAC9, PLAT, PLAU, PLCB2, PLCD1, PLCD4, PLD1, PLD6, PLEC, PLEKHA6, PLEKHF1, PLEKHG5, PLK2, PLOD3, PLP1, PLPP4, PLSCR4, PLSCR5, PLXDC1, PLXDC2, PMAIP1, PMEPA1, PNMA8B, PNMT, PNPLA6, PNPLA8, PNRC1, POC1B, PODNL1, POGLUT3, POLD4, POLI, POMGNT1, POMT2, POSTN, POU3F1, PPARG, PPIL6, PPIP5K1, PPP1CA, PPP1R10, PPP1R12A, PPP1R13L, PPP1R14C, PPP1R15A, PPP4R3A, PPP6R3, PRDM5, PRELP, PREPL, PREX1, PRICKLE1, PRKAR1A, PRKCH, PRLR, PRMT2, PROK2, PROM2, PRR15, PRRG4, PRRT2, PRRX1, PRSS12, PRSS22, PRSS23, PSCA, PSD, PSMD2, PSMD9, PSME2, PSMF1, PSTPIP2, PTBP1, PTBP2, PTCH1, PTGDS, PTGES, PTGES2, PTGFR, PTGR2, PTGS2, PTH1R, PTP4A1, PTP4A2, PTPN21, PTPRO, PTPRQ, PTPRT, PUF60, PUM2, PXDC1, PXMP4, QRFPR, QRICH2, R3HCC1L, RAB15, RAB20, RAB27B, RAB28, RAB29, RAB30, RAB31, RAB33B, RAB3IL1, RAB3IP, RAB5A, RAB5B, RAB6C, RAB8A, RABEP2, RABGGTB, RALGAPA1, RAMP1, RANBP17, RAP1B, RAP1GAP, RAP1GDS1, RASA4, RASD2, RASSF5, RBFOX2, RBM39, RBM6, RBMS1, RBPJ, RBPMS, RCAN1, RCSD1, RELB, RELN, REV3L, REX1BD, RFC2, RFTN2, RFX7, RGCC, RGPD1, RGPD2, RGPD3, RGS10, RHBDL3, RHCG, RHOB, RHOJ, RIMS4, RIOK2, RIPK3, RIPOR1, RIPOR3, RNASEH2B, RNF19A, RNF213, RNF31, RNFT1, ROBO1, ROBO3, ROGDI, RPL12, RPL13A, RPL27A, RPL32, RPL37A, RPS11, RRAS, RRBP1, RSPO1, RSRC2, RTEL1, RTL1, RTN3, RUNX1, RWDD2B, RYR1, S100A1, S100A10, S100A16, S100A3, S100A4, S100A6, S100A8, S100B, S100P, S1PR1, SACK1F, SAMD4A, SAMD5, SAMD9, SAP130, SAT1, SAXO6, SBSN, SCAF4, SCIN, SCML4, SCNN1A, SCRN3, SCUBE2, SCYL1, SEC24A, SEC24D, SEC31A, SEC31B, SEC61A1, SECTM1, SELENOM, SELENOP, SEMA3E, SEMA4F, SEMA6C, SEMA7A, SEPTIN2, SEPTIN4, SEPTIN6, SEPTIN8, SEPTIN9, SERPINA3, SERPINB5, SERPINE1, SERPINF1, SERPINI1, SERTM1, SESN1, SF1, SF3B1, SFN, SFRP2, SGCD, SGCE, SGMS1, SGMS2, SH2D3A, SH2D6, SH3BGR, SH3BP1, SH3PXD2A, SHANK2, SHANK3, SHFL, SHISA2, SHISA6, SHISA9, SHISAL1, SHMT2, SIAH2, SIDT2, SIK1, SIM1, SIPA1L2, SIRT2, SIX2, SKAP2, SKIC2, SKP1, SLC15A1, SLC15A2, SLC16A1, SLC16A12, SLC16A2, SLC16A4, SLC16A5, SLC16A8, SLC18A2, SLC1A3, SLC22A17, SLC22A23, SLC22A3, SLC22A5, SLC24A3, SLC25A17, SLC25A27, SLC25A46, SLC26A6, SLC27A6, SLC2A13, SLC2A3, SLC2A8, SLC34A3, SLC35A1, SLC35B3, SLC35F2, SLC38A2, SLC38A5, SLC40A1, SLC43A1, SLC4A3, SLC4A5, SLC4A8, SLC60A2, SLC66A2, SLC7A2, SLC8A3, SLCO3A1, SLFN11, SLFN13, SLK, SLN, SLTM, SMAGP, SMC5, SMCO3, SMG8, SMOC1, SNED1, SOBP, SOCS1, SOCS2, SORBS1, SORCS2, SOWAHA, SOX8, SP100, SP5, SPANXA2, SPAST, SPATA6, SPATS2, SPATS2L, SPECC1L, SPEG, SPG7, SPHK1, SPIB, SPIN3, SPINK5, SPNS2, SPON1, SPRR1B, SPRR3, SPRY2, SPTBN2, SPTBN5, SRGAP2B, SRL, SRP14, SRPX2, SRSF11, SSBP2, SSBP3, SSC5D, SSR3, ST14, ST7, STAB1, STAG2, STAM2, STARD13, STARD5, STARD9, STC2, STK31, STK32A, STK32B, STMN2, STOM, STRA6, STX16, STX18, STX1B, SUCLG2, SUCO, SULT2B1, SUPT20H, SUPT3H, SYNE3, SYNPO, SYNPO2, SYPL1, SYT10, TACC1, TACC2, TAF12, TAF1C, TAGLN, TANC1, TAOK3, TAP1, TBC1D10C, TBC1D15, TBC1D9B, TBCE, TBL1X, TBX18, TBX4, TBX5, TCAF2, TCEAL3, TCERG1, TCERG1L, TCF21, TCF4, TCF7L2, TCIM, TCIRG1, TCOF1, TENM1, TENM3, TENT5A, TENT5C, TEP1, TFAM, TFAP2A, TFAP2C, TGFB1I1, TGFBI, TGFBR2, TGIF1, TGM2, TGM4, TH, THBD, THBS1, THBS2, THNSL2, THRB, THSD4, TIAM1, TIMM9, TINAGL1, TINCR, TJP1, TJP2, TKTL1, TLE1, TLE2, TLE3, TLN2, TLR2, TLR3, TLR5, TLR6, TLX3, TMBIM6, TMCC1, TMEM120A, TMEM120B, TMEM130, TMEM132C, TMEM150A, TMEM154, TMEM158, TMEM168, TMEM176A, TMEM176B, TMEM255B, TMEM265, TMEM267, TMEM268, TMEM40, TMEM45A, TMEM51, TMEM59L, TMEM61, TMEM64, TMF1, TMOD3, TMPPE, TMPRSS11A, TMPRSS11F, TMPRSS13, TMTC1, TMX3, TNC, TNFRSF11B, TNFRSF25, TNFSF13B, TNFSF15, TNFSF8, TNNI2, TNNT1, TNNT3, TNS1, TNS2, TOM1L2, TP53I13, TPBG, TPBGL, TPM1, TPM2, TPM4, TPT1, TRABD, TRADD, TRAK2, TRAM1, TRAPPC4, TRAPPC6B, TRERF1, TRHDE, TRIB3, TRIM29, TRIM34, TRIM36, TRIM4, TRIM46, TRIM55, TRIM66, TRIM68, TRIML2, TRIO, TRIP10, TRNT1, TRPC1, TRPM4, TRPS1, TSC2, TSLIG1, TSPAN1, TSPAN5, TSPAN8, TSPAN9, TTC28, TTC34, TTYH2, TUBB6, TXNRD3, TYMP, UBA52, UBAC2, UBASH3B, UBB, UCHL5, UCMA, UCN, UCN2, UGDH, UGP2, UNC13D, UNC93A, UPF3A, UPP1, UQCR11, UST, UVSSA, VCAM1, VCAN, VEGFD, VGLL1, VIPR2, VMP1, VSIG10L2, VSIR, VTCN1, WARS1, WASF3, WDFY2, WDR1, WDR20, WDR46, WDR90, WEE2, WIF1, WIPF1, WIZ, WNK4, WNT11, WNT4, WNT6, WRN, WSB1, WWTR1, XAGE2, XBP1, XCR1, XYLT1, XYLT2, YPEL3, YWHAZ, ZEB1, ZFC3H1, ZFP36, ZFYVE19, ZMYM6, ZMYND8, ZNF132, ZNF181, ZNF207, ZNF217, ZNF224, ZNF248, ZNF275, ZNF280D, ZNF302, ZNF331, ZNF37A, ZNF410, ZNF429, ZNF433, ZNF44, ZNF469, ZNF518B, ZNF521, ZNF655, ZNF69, ZNF746, ZNF750, ZNF808, ZNF83, ZNF836, ZNF85, ZNG1A, ZNG1E, ZNRF2, ZSCAN10, ZYX
